Paper: PMC12163085
Gene lists read by software from the paper's tables and supplementary files (Rummagene). Names were converted to human gene symbols, whatever the organism studied; row order is not kept.

Column: 44321_2025_241_MOESM8_ESM.xlsx-Dataset_EV6-Unnamed_1
Genes (47): AFAP1L2 ATAD2 CCNE2 CDCA7 CEP68 CHCHD2 CRIPT CT45A6 DLX5 ESCO2 FGFRL1 GLE1 H2AZ2 HMX3 IVNS1ABP LIMD1 MAST3 MID1IP1 MT2A MYBL2 NFE2L2 OSER1 PALM2AKAP2 PJA2 PRDM2 REST RGCC RNF145 RRP36 S100PBP SALL4 SCD SDHAF4 SERF2 TACC1 TFAP4 THAP11 THAP4 TRPC4AP UMAD1 UTF1 VCF1 WIZ ZFAND5 ZFP91 ZNF580 ZNF653
